Paper: PMC4391949
Gene lists read by software from the paper's tables and supplementary files (Rummagene). Names were converted to human gene symbols, whatever the organism studied; row order is not kept.

Column: pone.0123288.s005.docx-0-Codon
Caption: codons in the pernisine wt gene with more frequent codons, as given in the **S1 Table**  Codon distribution of the wild-type and codon-optimised pernisine sequences.(DOCX)  Click here for additional data file
Genes (17): AGA ATM CAT CGA GAA GCA GCG GGCT GLS GLYAT GUCY2C QPCT SERPINA1 TBX1 TGM2 TSHZ1 UGT8
